Gene lists read by software from the paper's tables and supplementary files (Rummagene). Names were converted to human gene symbols, whatever the organism studied; row order is not kept.

Genes (5): MYC THBS1 GAPDH SNAI1 CCND1
Column: NIHMS1645970-supplement-1645970_Supp_Fig3.pdf-0-ERα; NIHMS1645970-supplement-1645970_Supp_Fig3.pdf-0-Unnamed_0
Caption: of an EMT (Fig. 2A). As expected, we observed high constitutive ER transcription activity (**Supplementary Figs 3A**)

Paper: PMC8020875
